Source: Rummagene, which extracts columns of genes from supplementary tables. Genes are given as human symbols even where the study used another organism, and not in the table's order.

Genes (11): IFIH1, NOD1, NOD2, RIGI, STING1, TLR3, TLR4, TLR5, TLR7, TLR8, TLR9
Column: fimmu-15-1462221.nxml-Table_2-Human_Immune_Receptor_Cell_Line

Genes (19): CALCA, CCL2, CXCL10, CXCL9, IFNG, IL10, IL13, IL15, IL17A, IL2, IL3, IL4, IL5, IL6, IL7, IL9, LIF, TNF, VEGFA
Column: fimmu-15-1462221.nxml-Table_5-Unnamed_0

Paper: PMC11599860
